Paper: PMC6594328
Source: Rummagene, which extracts columns of genes from supplementary tables. Genes are given as human symbols even where the study used another organism, and not in the table's order.

Column: ACP2019-5853426.nxml--Name
Caption: to calculate the relative expression of each target gene. All primers are shown in **Table 1**  Sequence of primer pairs for qPCRGAPDHα-KlothoATF4ATF6Grp78Ire1PerkXBP1CHOP
Genes (5): ATF4, ATF6, DDIT3, GAPDH, XBP1
